Gene lists read by software from the paper's tables and supplementary files (Rummagene). Names were converted to human gene symbols, whatever the organism studied; row order is not kept.

Genes (9): PICALM, MS4A6A, ABCA7, EPHA1, CD2AP, CR1, CD33, CLU, BIN1
Column: 1756-0500-7-42.nxml--Nearest_gene; 1756-0500-7-42.nxml--Unnamed_0
Caption: the risk of early mortality (HR = 1.65, p = 5.36 × 10-3) (Table **2**)  Association between genetic variants and mortalityNearest geneCR1BIN1CD2APEPHA1CLUMS4A6APICALMABCA7CD33Genetic risk score

Paper: PMC3929558
